Paper: PMC6197701
Gene lists read by software from the paper's tables and supplementary files (Rummagene). Names were converted to human gene symbols, whatever the organism studied; row order is not kept.

Column: main.nxml--Gene; mmc1.docx-0-Abbreviation; mmc1.docx-3-Gene
Caption: Mutations were found in 92 patients (10.0% [**Table 1**)  Number and percentage of patients with mutationsn (%)All studiedAll without mutationAll with mutationGH1GHRHRGLI2HESX1LHX3LHX4POU1F1PROP1SOX3
Genes (9): GH1, GHRHR, GLI2, HESX1, LHX3, LHX4, POU1F1, PROP1, SOX3

Column: mmc1.docx-4-Zygosity; mmc1.docx-4-Classification_this_study
Caption: Supplementary material
Genes (6): GH1, GHRHR, GLI2, HESX1, POU1F1, PROP1

Column: mmc1.docx-6-Gene
Caption: Supplementary material
Genes (8): GH1, GHRHR, GLI2, HESX1, LHX3, POU1F1, PROP1, SOX3
